Paper: PMC12392652
Source: Rummagene, which extracts columns of genes from supplementary tables. Genes are given as human symbols even where the study used another organism, and not in the table's order.

Column: fnut-12-1638843.nxml-Table_1-Adapted_gene
Genes (6): AMY1A, CPT1A, FADS1, FADS2, TBC1D4, UCP1
